Paper: PMC9569454
Gene lists read by software from the paper's tables and supplementary files (Rummagene). Names were converted to human gene symbols, whatever the organism studied; row order is not kept.

Column: ijms-23-11635.nxml--7_d_Post_Implantation
Caption: = 7 mRNAs and 14 (n = 10 mRNAs) d post implantation (Figure 5C,D; **Table 4**)  mRNAs that were expressed at significantly higher levels and significantly lower levels in tissues surrounding NO-releasing sensors compared to those surrounding non-releasing sensors at 7 and 14 d following implantation in hyperglycemic animalsmRNACd163MMP3TLR4ICAM1VCAM1MAPKAPK2MAPKAPK30.0074
Genes (9): CD1B, GATA3, IL33, IL36R, IL6, MMP7, MTOR, SOCS3, TIMP1

Column: ijms-23-11635.nxml--Unnamed_3
Genes (6): ICAM1, MAPKAPK2, MAPKAPK3, MMP3, TLR4, VCAM1

Column: ijms-23-11635.nxml--Unnamed_6
Genes (22): AHR, CASP3, CCL19, CD34, GATA3, ICAM1, ICAM3, IGF1, IL17RC, IL1RN, IL23R, MAPK11, MMP7, MYD88, PECAM1, S100A12, SMAD2, STAT1, STAT3, TGFB2, TOLLIP, TRIM25
